Paper: PMC8329526
Gene lists read by software from the paper's tables and supplementary files (Rummagene). Names were converted to human gene symbols, whatever the organism studied; row order is not kept.

Column: Table_1.docx-2-Claudin_gene
Caption: how claudins regulate or be regulated by molecular pathways linked to cancer biology ( **Supplementary Tables S1**)  Click here for additional data file
Genes (23): CLDN11, CLDN12, CLDN4, CLDN19, CLDN1, CLDN3, CLDN17, CLDN14, CLDN24, CLDN8, CLDN20, CLDN15, CLDN16, CLDN7, CLDN9, CLDN25, CLDN5, CLDN18, CLDN2, CLDN10, CLDN23, CLDN6, CLDN22
